Paper: PMC7736197
Source: Rummagene, which extracts columns of genes from supplementary tables. Genes are given as human symbols even where the study used another organism, and not in the table's order.

Column: v1.xml-Table_1-Gene
Genes (17): BAMBI, CARS2, CDRT4, CENPV, COL4A2, EIF2AK2, JCAD, LRRC75A, NCOR1, PMP22, RAB20, RAX, SOX1, SVIL, TVP23C, UBB, WAC

Column: v1.xml-Table_2-Gene
Genes (23): ADORA2B, ANKRD10, BAMBI, CDC42EP3, COPS3, F10, F7, GRTP1, LAMP1, MKX, MPP7, NDUFAF7, PIGL, PMP22, PRKD3, QPCT, STRN, TVP23C, UBB, WAC, ZNF438, ZNF624, ZSWIM7
